Paper: PMC3589986
Gene lists read by software from the paper's tables and supplementary files (Rummagene). Names were converted to human gene symbols, whatever the organism studied; row order is not kept.

Column: v1.xml-Table_2-Gene_region
Genes (15): TCF7L2, GCKR, WFS1, KCNQ1, CDKAL1, PPARG, GCK, NOTCH2, MTNR1B, HNF1A, IGF2BP2, SLC30A8, HHEX, KCNJ11, IRS1

Column: v1.xml-Table_3-Unnamed_0; v1.xml-Table_4-Unnamed_0
Genes (11): MTNR1B, WFS1, NOTCH2, SLC30A8, GCK, IGF2BP2, HHEX, KCNQ1, CDKAL1, GCKR, TCF7L2
